Paper: PMC7268755
Source: Rummagene, which extracts columns of genes from supplementary tables. Genes are given as human symbols even where the study used another organism, and not in the table's order.

Column: 12864_2020_6777_MOESM2_ESM.xlsx-Table_S4-Unnamed_6
Caption: DNA methylation profiles were established from a set of 1**2**  Additional file 2: Table S1. Sequencing and mapping statistics of RRBS data. Table S2. Significant differentially methylated regions in bEECs 24 h control group compared to 0 h group. Table S3. Significant differentially methylated regions in LPS treated bEECs compared to 24 h control. Table S4. Genomic distribution of DMRs in LPS treated bEECs and annotated genes in the vicinity. Table S5. DMRs negatively correlated with gene expression data in LPS treated bEECs. Table S6. GO terms enrichment analysis for Biological Processes of genes associated with significant DMRs. Table S7. GO terms enrichment analysis for Molecular Functions of genes associated with significant DMRs. Table S8. Pathways analysis of genes associated with significant DMRs
Genes (542): AFF2, CACNA1B, AMN, TSNARE1, RASL10A, VOPP1, SPATA16, GAN, SH2B2, SDHAF3, TSC22D3, PCSK1N, PTGER1, GRM7, CSPP1, TH, CAMSAP1, PASK, DOK7, CLCN4, SLC9B2, LONRF3, CCNA1, SLC24A2, OLFM1, PRDM1, KLF15, ALPK3, NSMF, HDLBP, SCN8A, EBF3, LTBP3, HDAC4, KIAA0232, COLEC11, CNTNAP2, HOXB4, MBTPS2, ARHGAP6, AARS2, FAT3, PRKCA, PTPRN2, GLI3, MYO6, SMPD4, MPP1, UPRT, CAMSAP3, ADGRA1, SACK1E, TPD52L1, CAMK4, ZC3H15, THEM6, RBBP7, BEX2, IRF8, HTT, MIMS1, IL17RA, VSX2, TERT, CACNA1C, CA10, DOCK11, TPCN2, FOXK1, UBN2, SYT8, FRS3, ZFYVE21, BCAP31, CACNA1I, PVRIG, NCAPH2, KCTD7, ZCWPW2, SOWAHD, GJD2, THRB, HHIPL1, A3GALT2, MOCS3, TLX2, WWOX, TRPM8, TNNT2, BCL11B, AP3D1, PABPC4, GLUD1, NEUROG1, POU3F1, KLHDC7B, EPOP, PCDHGC3, IGF2R, SMARCB1, KIAA1549, GTSE1, ARHGEF10L, CPQ, BCL2L12, HTR5A, KCNH8, PEG10, ELMO1, IYD, NSDHL, AMIGO2, CELSR1, GALNT17, EMILIN3, GAS6, ANK1, BCOR, ASIC3, GJA8, UBE2L3, PRKCG, PTK2B, RAP2C, MZF1, PTF1A, AKT1, TBX2, HPS4, TAB1, SH3PXD2A, SMOC1, TNNT3, NTN3, FGD5, PAXIP1, PACC1, NIBAN2, SHH, MTA1, TIAM2, SP8, IQSEC1, APLN, PCDHB15, ABCC1, CA7, UNKL, DFFA, SYNE3, ZNF362, SLX4, RPS6KA2, DEFB123, STK32C, DEPDC1B, SLC8A2, HPN, CBX6, CELF4, COL4A1, SFRP2, PPP1R12B, RUNX3, ERCC5, PEPD, NSG1, SYNDIG1, ZNF771, GLB1L3, LPIN2, ASRGL1, DYNLRB1, CMC4, FRMD1, GRTP1, CACNA1H, PC, SPTB, TAF9B, FSD2, VWCE, PTPN5, UBE3C, MAP3K6, RARB, GCLC, MSN, ABCA13, SLC10A3, PACS2, GPR179, OCLN, TNRC18, SYNGR4, ZC3H4, ZDHHC9, DYNC2I1, JPH3, CYP26C1, SP5, DGKQ, MIB1, PHRF1, MKNK2, ADGRB1, EXOC6, ASIC4, TTLL8, PRKG1, PPFIA1, PRKN, FEV, TTC8, CROCC, ARHGEF7, CLMN, AGGF1, AJM1, MAMLD1, SPEG, SCRIB, FBXO42, DIPK1C, PRKAR1B, DAGLA, SH3RF3, DYM, ZBTB16, HAGH, FOXP4, TSPYL2, BBS9, LCN8, SIX6, MC1R, NRAP, ATP6V1C2, IGFBP6, SLC67A1, TLE3, NBEA, TBC1D22A, HSPG2, SP6, DOK6, EIF1AX, INAVA, HEPHL1, TUBGCP2, BMP6, ACP5, TMEM40, PTMA, BCL2, FBLN2, ROR1, STEAP3, LHPP, ICE1, MTMR10, MYLK3, FMO5, RUSC2, RP9, VAT1L, TBX3, WNT7A, ALDH3B1, CCNQ, VWA5B1, HJV, ARL8A, CCN6, SLC5A8, TMEM181, TMEM119, GALNT10, PPARA, MLPH, IKZF3, KCNK10, PITPNA, PPP1R14B, OPLAH, PROZ, MAOA, MFSD2B, TALDO1, PPM1J, SDK2, LANCL3, SP2, DNAH9, PBDC1, FNDC1, CELSR3, NEURL1B, MYH14, ZFYVE28, CMIP, APBB1, NTRK2, BCR, PITX2, SEPTIN6, NHLRC1, NPAS3, CDCP1, CHRNA10, ADAMTS2, PLXND1, PKP1, LMTK1, DHRS12, LPO, TMEM164, ADAMTS17, VCAN, POU5F1, RNF128, METRNL, CTBP2, FAM193A, SRPX, SEC16A, SBF1, PTH1R, KSR2, KIF25, PROB1, COL26A1, ABLIM2, AKAP17A, EIF3D, EPHB2, GUCY2D, ZDHHC8, CHCHD4, FLII, SHANK3, LTC4S, GPC1, NALF2, OBSL1, GXYLT2, PPP6R2, ADAMTS14, RADIL, GNA11, FAM178B, RAB15, DAG1, SNX29, CRTC1, KCNS1, UNC80, RPL10, TELO2, FCGRT, HUNK, LOXL1, SEMA4C, ANLN, PLEC, P2RX6, MYCBP2, TRAPPC2, ADAP1, PTCHD1, SOX15, RCBTB1, NANOS3, RGS3, PRR14L, IHH, MAP7D3, MAD1L1, NME9, DIO3, UBR4, AGRN, MTM1, CRYBG2, ERLN, ALDH2, RECQL5, RNF207, SACK1F, TAFA5, SPESP1, MACROD1, DGKZ, KCNIP1, DLG3, EPG5, MYO15A, FBXO41, CDH23, DUSP8, SLITRK5, NLE1, NAV1, CECR2, GRM4, HTRA3, CACNA1S, ZNRF1, ARHGEF6, RARA, RASIP1, TMEM120A, BANP, ODAD1, PRRG3, KCNQ1, MAB21L1, SPRN, SDK1, VPS35L, LYRM4, TRIM46, DHRS13, PHYHIPL, RAB36, ZNF182, CBFA2T3, PHOX2A, GRIN1, IL21R, DPP6, LPCAT1, ECI2, EPHX3, ZFP64, EEFSEC, TLE2, MYO9B, ZC3H7B, KCNK13, SLC35A2, SLC2A11, ITPKB, IRAK1, STS, TFAP2A, EXOC3L4, POLN, NPY, GNB3, CEP120, SNTB1, LPXN, SCN4A, PRKX, WDFY4, ULK1, CETN2, GNAS, PKDREJ, SLC75A1, ANO10, CHD6, SOBP, PTPRU, LRRC25, ZNF423, RAPGEF5, SLC20A2, TGDS, NPR2, CRKL, GMDS, FLNA, ADCK5, TACC2, KLHL34, KIF13B, GCK, SLC45A3, DISP2, PITPNM2, GAK, RANBP3, VIPR2, IL17D, MAPK8IP2, RGS7, SMOC2, AGBL5, SETD1B, PDE10A, LRRC4B, EPHA8, GDF7, PRRC2B, SLC12A9, CNOT12, SYT5, CABIN1, STOX2, TRIM29, ADCK1, LAG3, TFR2, HS3ST2, ARSG, TTC9B, SFMBT2, ASTL, NAPEPLD, STX3, SHANK2, SLC22A23, CAPZB, TMEM184A, ZNF236, MYOD1, PDE11A, LATS2, RNF157, HTRA4, SCML2, TSSK1B, BRSK2, COL5A1, CITED1, PPP2R5C, SLC8A3, SLC6A19, IGBP1, DRG1, SARDH, GPR107, PRICKLE3, PSPC1, ASB16, GRK4, PPP1R13L, MEGF6, DGKH, CA3

Column: 12864_2020_6777_MOESM2_ESM.xlsx-Table_S5-Unnamed_6
Genes (28): TGM2, TNFRSF11B, SPAG17, SERPINE1, TMEM132E, SHE, DDR2, VEPH1, LAPTM5, PDE4B, PEG10, C1QTNF6, LGI4, TF, VWA3B, APOA1, PRDM5, ADGRB2, KCNS1, C2, RGS6, TSPAN7, ALOX12, ARPP21, ASIC3, NEURL1B, TAC3, TMPRSS6
